Paper: PMC8392163
Gene lists read by software from the paper's tables and supplementary files (Rummagene). Names were converted to human gene symbols, whatever the organism studied; row order is not kept.

Column: NIHMS1549831-supplement-2.xlsx-Table_S3a_WGCNA_module_genes-Supplementary_Table_3a_Genes_in_WGCNA_modules
Caption: see Glossary in Extended Data Fig. 1d; Figs. 1c–e and Extended Data Figs. 2a–f, **Supplementary Table 1**
Genes (2111): FURIN, RPLP0, KBTBD7, MTMR3, SLC38A5, ACOT9, VCF1, SCAF11, AFMID, ANXA1, CYSLTR1, VWCE, TRAPPC5, TGM2, PA2G4, SPTB, BMP6, PRPF19, RMND5A, EPB42, ANK1, IRS2, EFEMP2, PDE7A, SLC25A26, FBXO9, RRAGD, STK17B, CXCR5, IFITM1, MT1G, IFT52, HSPA8, NDRG1, PPP6R2, LAMP3, GBP2, YPEL3, ANKZF1, AMT, ATP1B2, PIP5K1B, AIM2, PLA2G4C, TCP11L2, DNAH1, PBX1, RNF123, ATP1A1, MCCC1, CLEC1B, UBALD1, KDM6A, PEDS1-UBE2V1, SLK, RAP2C, CAVIN2, CUTA, NMI, RFX5, CD5, BEX1, PLAAT1, GSTO1, STRADB, SMN1, GCC1, ELF4, GBGT1, PHOSPHO1, TESC, TP53INP1, GRINA, RNF144B, SIPA1, ARHGAP21, EIF2AK1, DGCR6L, NAA15, ASAP2, ANAPC4, ZBTB20, C5, TTK, PLAU, BMP2K, APEX1, GOLGA8B, LRFN1, JMJD1C, KLF3, SGSM2, LYSMD2, CD7, ST13, CXXC1, ZNF860, UQCRFS1, SIRPB1, ANAPC11, WDR59, BIRC2, PI4KA, RIOK3, SIAH2, TMCC2, TFDP2, MYO3B, YIPF6, MFAP3L, RNF10, H2AC21, IRAK3, FBXO6, PUS1, NT5C3A, GRAP, GABARAPL1, ZBTB44, SLC37A3, HSH2D, SLC25A37, POLL, FKBP1B, RAP1B, PROK2, NUCLEOLIN, FIS1, DDX39A, RPAP2, H1-2, ZBTB7B, METAP1, SKAP2, BAIAP2, MMD, NME4, RBX1, SLC6A9, TUT7, CHPT1, TGFA, BCAT1, SLC31A2, H2AC11, BCL11B, NINJ1, GAB2, DOCK5, OAZ2, SLC2A14, MARCKS, PLP2, ACAT2, PVRIG, REEP4, USP10, MOV10, PSG9, RAB3IL1, GLRX5, OSM, TMEM203, ABTB1, KLHL8, ABLIM3, ARG1, LRRK2, MRPL11, HAGH, SLAMF7, HAL, ZNF302, CLIC3, TMEM147, GSR, JPH2, YIPF1, EGLN1, H3C14, FLNB, TLR10, H2BC17, LILRA3, TRIM58, SUPT16H, RTP4, TNRC6A, RPL13, TJP2, BRCA1, B3GALT6, PRMT1, ACSM3, HLA-C, BASP1, PSTPIP2, JUP, NABP1, IFIH1, CEACAM1, TRIB1, FFAR2, PFKFB4, P2RX1, ATP11B, PAFAH1B3, SUN1, GABBR1, MCRS1, NCF4, HES4, GTPBP6, EPHB1, MOAP1, PYGL, CASC3, SELENOI, SS18L2, GFOD2, JAM3, ZNF483, CD164, ADAR, MACROH2A1, KIF11, TDP2, SLC25A38, HNRNPR, MYBPC3, TSPAN9, RNF40, SRGAP2, ACOT13, EBAG9, BBS2, MOB3C, CCR1, REXO4, PTPRN2, AHSP, LETMD1, SHKBP1, UCKL1, ASPHD2, GK, ENTR1, FAM193B, RFXANK, TENT4A, KPNB1, PGLYRP1, TPST2, CNIH4, RPS2, HNRNPAB, NIFK, ANKRD9, SH3GLB2, SMAP2, FDPS, S100A12, FERMT3, UBIAD1, DENND11, KLHL21, OSBP2, QPCT, ISG20, RNASE3, TECPR2, PIGP, EIF1B, SRXN1, POFUT1, CD52, NCF2, SNRNP70, HADH, PCDHGB6, IL1RN, HBE1, C1RL, SPTAN1, CMTM5, MRPL34, S1PR5, TOLLIP, PSMG1, ENPP4, TACSTD2, CLDN5, BTN2A2, TMEM169, H4C5, XAF1, SQOR, RAPGEFL1, MCTP2, ROGDI, MAST4, CALCOCO1, TUT4, DCUN1D1, DDX41, CA1, FPR1, HLA-G, ROCK1, LITAF, DISC1, GTPBP2, FITM1, DACH1, RSPH9, COA3, NAT10, RIPOR2, CREB5, FHL2, UQCRQ, ANKRD13D, UPRT, DCAF6, MT1A, ABHD14A, MAZ, DNAJA4, POLR1D, BNIP3, UQCC1, EIF2A, TRIM6, PPP2R2B, ESYT1, PPM1A, BRPF1, ATP23, CCR7, DDX24, PSMF1, TJAP1, OSGIN2, SLC30A7, OPRL1, TAP2, NICN1, LYAR, RPL3, NOP2, UBE2L6, PLA2G4B, MLKL, RTN2, NT5M, ZNF529, SLC38A1, PTDSS1, NUB1, STAT1, RYR1, WSB1, SBF2, TBC1D3C, KPNA1, PLXNA4, NSMAF, MAPKAPK2, MAGED1, RAB3IP, TBC1D4, FCHO2, PIK3AP1, LRRCC1, DPCD, DHRS4L2, CMTM2, SPATA31C1, MATK, IFITM2, SEC24A, CLK2, GALK2, MRPS12, MUTYH, RGL4, KLHDC3, NINJ2, KDM6B, SRSF2, PUF60, BEST1, ECH1, GLRX3, HDDC3, SLC40A1, SNX3, DEFA1, MME, DEDD2, RSPH10B, NCOA7, COL17A1, NEO1, ELOF1, CRAT, NIBAN3, BAZ1A, RAP1GAP, PEAR1, CEACAM4, REXO2, REC8, TP53I11, SAMD3, MTIF2, CXCL16, KLHL28, ACTA2, ZNF75A, ADM, ATP5MC1, COMMD6, RASSF7, LEF1, ATG9A, USP12, CCDC12, DNM3, IFIT2, BEX4, NCALD, NDUFS5, L3MBTL2, TIMCC, METTL9, BTN3A1, RPL36, ACAD11, MCEE, SOCS3, TXNL4B, ERCC3, CD27, GOT2, ANKRD22, ITGB5, RNPEP, AZI2, MOSPD2, RNMT, KPTN, TNFSF14, DPYD, PPP1R2, ZNF200, CCR6, ITGAX, FKRP, ELMO3, HBM, ERCC5, PDE5A, LILRA2, SMARCD1, CKLF, CACYBP, LRP10, HNRNPDL, FGR, SMOX, RPL23, SPATS2L, F13A1, PRTFDC1, KIAA1958, ATM, BCDIN3D, KLF1, NIBAN1, RELL1, HMBS, TSPAN5, RDH5, NBN, MMP9, TMEM158, FBL, CHIC2, MRPS34, PMS2, DAZAP1, EIF6, DGCR6, NXF3, B4GALT3, RAB1A, EIF3F, CDH6, MYL4, GDE1, CENPE, TDP1, HDGF, PREX1, TMOD1, GMFG, GNG11, MORC2, CARD8, CAPG, DYSF, THUMPD1, STK11, METTL5, GMPR, RAD21, RFC1, TMEM88, TRIM38, CBS, RELB, NDUFA9, LHFPL6, GFUS, TRIM25, H1-0, GLA, TFDP1, MRPL46, VPS28, UBE3B, TENT5C, KDM5D, ARL6IP6, FKBP2, PCTP, MTARC1, RABGAP1L, HELLS, RAB2B, TRMT11, CEP295, ATXN2, GABARAPL2, EXOC2, RSRC1, ARHGEF12, SPECC1, RNF34, PFKFB3, PSG3, LIMS1, CD72, BUB3, SETD5, PPP1R3D, MS4A1, AQP9, TBC1D22B, RAB7A, LPIN2, CTDSPL, MIDN, IL1B, DNAJC25-GNG10, RPL9, EXOSC5, CDC14B, ALOX12, CITED2, RBM4, TPRA1, CISD2, TOR2A, SAMD4A, METTL21A, H3C4, URM1, NEDD9, TLN1, ARL6IP4, HMGB2, EBNA1BP2, IFNGR1, NDN, CAPN5, TRIM10, DDAH2, FBLN1, CALCOCO2, PIP4K2A, SLC1A5, GRIPAP1, GRAMD1B, UFC1, VRK2, HCLS1, BUD23, TSPAN7, PLCG1, TRIM5, ABCC4, C2CD2, SNX20, IFI6, FLAD1, NSUN3, STX11, SRBD1, ZNF23, POLD2, BMS1, ZC3HAV1, NRIP3, WDR13, ATP9A, WDR6, EOMES, IFI16, CEP95, GALT, H2AC25, TXLNA, EXOSC1, LIN7A, SMCHD1, AKAP17A, ADORA1, ABCE1, NFIL3, BIRC5, MAP2K3, EIF3D, VNN1, TNIP1, D2HGDH, DNAJB2, SLC22A4, USP18, SLC9A8, TTC27, TMEM86B, PLPP5, CALHM6, SVBP, SIRPA, MPZL2, FCMR, ISCU, HVCN1, GLUL, DMAP1, CA4, NECAP2, NFAT5, ZNF155, S100P, MIF, CENATAC, ADAM8, IMPDH2, UBTD1, RNASEH1, BTN2A1, LYRM1, IGFBP3, GYG1, WDR54, DYNLT1, PINK1, FAM117A, RPS21, FEM1A, CEACAM8, TBC1D25, SUSD1, FAM53C, GRAP2, FCGR1A, FUT7, MTHFS, BLCAP, INPP5K, CLEC4A, NAIP, DAP, PRUNE1, HSPA1A, RBPJ, RANBP10, RPL5, STAMBPL1, SLPI, NEXN, RETREG2, PWP1, IFIT5, NSMCE1, CDC42, RAB31, SLC15A4, RPL8, SLC26A8, ANKRD13A, MNDA, DIMT1, PYHIN1, PIP4P2, PML, HLA-E, ABCC3, SHMT2, PHACTR1, OPTN, CREBBP, CAMK2D, PANK2, NFIB, ITM2B, QRFPR, AKIRIN2, EDF1, STOM, OLFM4, HACD1, H2BC11, NFE2L2, LGALSL, MAGT1, NENF, KAT2A, KIR2DL5A, SHISA5, HSPA9, UBE2E3, FAH, TOP1, REPS2, LRIG1, GFI1B, BANK1, MIIP, HEMGN, DEFA1B, ATG10, GPR146, ILF2, SORT1, PARP10, FAHD1, RAB18, ARHGEF7, TUBGCP6, DDX47, IL18BP, TTYH3, FKBP1A, CYB5R4, AGRN, TUBA1A, RPUSD3, FTH1, RPF2, GRWD1, CSF3R, EHBP1, STXBP5, FRAT2, CXCL1, MTFP1, GRB14, SLC52A2, PAICS, CD55, UBE2O, TSPAN13, PMPCA, MAP3K4, IQCN, DENND6B, FCRLA, TSPAN33, ZFP90, APOBEC3A, MRPL49, SERPING1, ST6GALNAC4, ANTXR2, PIK3IP1, TACO1, NCK2, MYH9, DMXL2, PPP1R3B, XPO7, CYB5R3, NDUFS3, COPS3, PLEK2, DCTD, AGO4, ITK, ZNF549, PLSCR3, CCDC15, NDUFB11, CPEB2, RETN, MAX, DDX1, WIPI1, NUMB, TFE3, WDR75, AQP10, GATA1, ELMOD2, RFNG, HBD, PLSCR1, IQGAP2, PELI2, KLRD1, MIEF1, FPR2, RBM7, MRPL45, OTOF, LRG1, CCL8, SELPLG, SPOPL, USP15, HEBP2, UBASH3A, TBPL1, TSC22D3, GUCY1A1, CTNNAL1, ALAS2, SRRT, CPSF4, MYBL1, MRPS9, RUFY1, CIAO2B, SYTL4, OASL, TNFRSF1A, NTRK1, HCK, DHX30, UPP1, CDC25B, TLR5, MDN1, MMS19, BEND7, TTC21A, BTAF1, GTF3C2, CD46, BCAT2, RPL21, GALM, HLA-F, LGALS9B, AP2S1, PPP2R3C, ERLIN1, SMURF1, FASN, GIMAP5, PISD, RPS5, SIPA1L2, MPO, ABHD5, GALC, SPRYD3, ZNF350, MPC2, RPL22, QRICH1, NAMPT, NFIX, TCL1A, NTAN1, KDM4A, DBN1, PNKD, NIF3L1, TNFSF10, GYPE, TLR8, DDX18, DDX60, ASS1, ALOX15B, WIPI2, ARFGAP1, EIF4E3, ZYX, ENTPD5, CPEB4, TLR6, CREG1, LY96, IRF9, PPBP, TUBA4A, CCDC14, PTMS, SULT1B1, IL7R, DIDO1, EIF5, RPS19BP1, THBS1, RAD23A, CSF2RB, TSR2, MMP25, FLCN, AARSD1, TBC1D24, SAE1, IFNGR2, HOPX, ASPSCR1, STX3, PPRC1, RPS27, ZBTB40, PTPN23, ISG15, MXI1, HLA-A, HNRNPA0, DNMT1, NUP214, DENND1A, PLXNC1, EIF3H, CSRNP1, PRDX2, CTSA, ATIC, NCOA4, CCNJL, CXCL10, ANKRD33, XPO4, SKIC8, PPIE, PKM, SEC14L5, TUBA3D, MRPL38, CHMP1B, TANK, NR1I2, SLC48A1, POLRMT, SNF8, ETV6, LIAS, TRIM22, KIF2A, TMUB2, NOP53, SLC67A1, CMPK2, UXT, CTBS, SLC9A1, MTO1, SUGP2, FBXO7, CYB561A3, BNIP3L, LRRC14, ICAM3, HACL2, SEC14L1, CD96, FGFBP2, ABHD17C, ENDOD1, MAPDA, HACL1, CABP5, ATXN1L, TNFRSF25, PTCD1, PRAG1, LSM7, IFI44, ARFIP1, RNF187, CHD8, GART, AQP12B, NME3, SLC2A3, ZNF275, MCM7, TMEM154, S1PR4, PRTN3, NCAPG, BZW2, MBOAT7, EVL, PCNX1, MKNK1, GBP5, TARP, IFIT1, NOL12, YY1AP1, ATP6V1A, SLC7A5, EP400, APRT, SPIB, SDHAF1, VNN2, NOSIP, GPBP1, TGM3, PSMC4, CXCR2, DTX3L, COIL, COX7C, SARS2, SERPINB10, ZNF69, CRISPLD2, CPQ, XRCC6, LYN, TP53INP2, C3AR1, TMEM123, BMI1, SDAD1, CCNA2, YWHAQ, RIGI, ALDOA, CDK4, GPX1, TLR1, PROS1, FLVCR2, RFTN1, SIGMAR1, KLHL2, BOD1, RSAD2, TMEM60, ZNF337, DPH5, MKRN1, FKBP8, MICB, SAMM50, CDKN3, TDRD1, RCE1, ATP5MC2, SLC2A1, ST8SIA4, KIF22, GCH1, H4C3, PDCD2, DKC1, TYK2, RPP21, ADGRG3, SERF2, CCRL2, CPT1B, ACOX1, SESN3, SLC4A1, POLR3H, PPP3R1, IDH3B, DLC1, ARL4A, HINT1, MAT2A, TMEM17, SNRPD2, CRACR2B, MRPS24, RIN2, FNBP4, UBE2V1, GIMAP7, ZBTB9, NARF, SLC6A12, SP110, KATNIP, TUBB2A, NDC80, FLOT2, SP100, RAB6A, TMEM138, ABHD10, MBNL3, LZTR1, KIAA0040, ANKFY1, MRPS26, OAS1, ESPN, IFNAR2, SRGN, IFI27, HBZ, GZMB, NOL11, P2RY12, SSTR2, IL17RA, TMEM209, PRRG4, ABRAXAS2, DNAJC4, TTC31, TAF12, FAS, TSHZ3, GM2A, MIF4GD, CCDC25, NCEH1, ATF3, HECW2, C5AR1, DNAJA3, PRKCQ, TRIM32, POMT1, BCL2L13, CCL3, AK3, IL24, ITPRIP, VAMP1, BOP1, CD19, CHI3L1, CARD16, KMT2A, ACTL6A, ACP1, GHRL, CMBL, MCTP1, AGTPBP1, SIRPG, FCGR3A, CASP4, MAP2K4, UBXN6, ROPN1B, STYXL1, PGRMC1, LGALS12, SLC6A8, GORASP2, DLGAP5, HOMER2, TFB2M, ETS2, PHF21A, TIMP2, TM6SF1, PLD1, GNB1L, PDXDC1, TMCC3, DEAF1, PHLPP1, MRPL51, NRGN, DTNBP1, BPI, IRX1, MED25, VPS8, CCNQ, HSDL2, OR2W3, SLA, KRT1, ZBP1, PHB1, KRTCAP2, TGFBR3, EVI2A, CLNS1A, DHRS12, FNDC3B, CD79B, KCNJ10, NUP85, AP4B1, SDCBP, MRPS31, IMP4, LDAF1, GNA12, TNS1, ANO6, ELP2, IRAG1, PLOD2, DNA2, MAK, CTTN, TUFT1, RSL1D1, ISCA1, TRRAP, ANKHD1-EIF4EBP3, ALOX5AP, CIMAP1B, HSPA1B, NUP210, BAG6, DHX37, NSUN2, MRM3, MSL1, DCAF12, EEIG1, COL8A2, POLR1C, RBPMS2, USE1, ELOB, NFATC2IP, NHP2, NME1, LILRA6, MRPL58, CHMP5, MRPL3, RGS2, E2F2, ZNF438, MX2, CARD6, HSPA13, TUBB1, IL1R2, EIF2B5, VCF2, ATP6V0B, CTSB, ZNF621, PRF1, ZNHIT3, CDC34, MS4A3, IGF2BP2, RBKS, SPTA1, MRPL9, CDK5RAP1, HINFP, PRKAR1A, SLC7A6, NAE1, SLC14A1, STAP1, YBX3, FCGR2A, XRN1, ABCA13, RPLP1, RPL19, TADA3, TRAF3IP3, MAPK14, MAD2L1BP, LIMA1, RAN, TBC1D3F, PPP6R1, GJC1, DEDD, PATL1, CTSG, TAF1C, SF3B6, GINS2, HSPB1, WDFY3, CCNB1IP1, VPS37B, ATP5PO, GNG5, SRPK1, SELP, LMO2, CPD, YPEL4, VMA12, EIF2AK2, ZDHHC18, TRAK2, ZMAT3, IQCB1, DDX50, USP5, ERGIC1, DUS1L, ACSL1, IFI35, ACRBP, KLC3, PDZD8, EMC3, LHFPL2, IL13RA1, FBXO31, ITGB3, UBE2G2, PARP9, NSUN7, RBM43, YRDC, PTPN20, PABPC5, RPL37A, GPR34, PTEN, TNFRSF21, PMPCB, BIRC3, KCNJ15, RAF1, PRSS23, PPP4R1, DPM2, UBL7, TPM1, FBXL13, SMG7, MUC6, DGAT2, SCARB2, BTF3, TBC1D14, HINT2, LAS1L, NKTR, CCPG1, CMTR1, FBXL15, ORM1, SLC25A44, SLC12A9, IL11RA, CELF2, ODC1, GNB4, TK1, KIF14, ALDH5A1, ENTPD1, SPTLC2, PXN, PTGS1, ZBTB6, MSRB1, MPP1, VEGFB, SIVA1, DCTPP1, BST2, TMEM181, TRIM44, TIFA, RPS29, F5, ZNF577, CIB1, RGPD1, ZSWIM4, MDC1, GLRX, TENT5A, EEF1B2, SDHAF3, ASCC2, SCGB1C1, FOXO4, SLC22A23, EFTUD2, GAS2L1, WDR73, PLIN4, FCRL2, COP1, RILP, ARHGAP26, TBKBP1, ECHDC3, TRMU, POP7, JAZF1, H3C2, JUNB, PNPLA2, NSFL1C, GNG10, MFSD1, CEACAM6, NKG7, KLF12, OTUD4, MRPL24, ICE2, MARF1, EPB41, DPYSL5, BEX3, TMEM71, LYL1, ZNF526, GP1BA, MAP1LC3B2, PAN2, RPS3, SPECC1L, ATP8B4, PARP14, ZNF512, KIF1B, LONP1, GALNT4, TECR, TRA2A, ELANE, SLC30A3, PSMA5, AFF1, MAF1, PSMB9, PHACTR2, BRD4, SNX10, SLC36A1, GEMIN4, OCIAD2, AGO2, SLFN12, CLN8, PCGF5, HERC5, SNRPN, TOP2A, SELL, TSEN34, VASP, CMTM6, RBMX, RPS14, NUP37, IFIT1B, SH3GLB1, TSC22D1, USP32, LYST, LILRB3, CEACAM3, DENND2D, NT5C, CRYM, UBE2F, ELOVL5, TMEM183A, TNFSF4, POGLUT1, MCOLN1, CAPS2, DAPK2, BCL2L1, PSMB7, SELENOK, SCO2, ANXA3, TDRD7, GCA, LEPROT, DPAGT1, PRR5, CAV1, FLII, RPS9, DGKA, STAT2, RTN4, CENPV, FECH, ADGRG1, WDR24, ANP32A, ERMAP, MOSPD3, TRIM13, TAP1, CLEC4D, H4C8, SPG7, RBM38, HBQ1, UBR2, PLXDC2, SEC61A1, RTN3, ABLIM1, P2RX5, DUSP1, AHCY, SPRR1A, SSBP1, CTSW, RPS26, TNFSF13B, RPUSD2, LAP3, RPAIN, ASPH, TCN1, HSD17B11, RNF13, APOBEC3B, RNF149, H3C10, MCUR1, ITGA2B, SS18L1, ETS1, USP33, SSH2, ZDHHC2, SULT1A1, LCN2, TMOD2, NXT1, MAPK3, NPM3, KMO, FRAT1, CCNB2, ECHS1, CRIPT, PGS1, NUDC, ODAD4, SLC2A5, GCLM, RPL10A, KLHDC8B, LRRC56, NPL, TNNC2, MGAM, IDI1, KRT10, OSBPL8, MYD88, CARMIL2, ENOSF1, TAMALIN, CEBPB, DUSP19, EIF3I, FOS, WNK1, STK3, TLR4, AZU1, SHROOM4, DEFA3, PRDX5, CD9, TTC3, NOL6, NAGK, TRAFD1, ELP4, TTC17, EVI2B, CORO2A, HYCC2, TERF1, LAPTM4B, SPARC, HLX, SELENBP1, SMARCAL1, CAMP, KEL, SLC16A3, RBM47, SNRPF, RHOT1, SERTAD1, INSL3, GYPC, LIMK2, SBDS, SH2D3C, RBM14, THOC2, DHRS13, PSMC3, TOR1B, CD3D, STK40, PRPF40A, PELI1, GCN1, HEBP1, RPL15, ST3GAL4, ANKRD40, ANKH, GNAI3, ACTR1B, CIRSR, ZC3HC1, OCRL, ZNF514, SLC22A15, RASSF2, AIDA, PLVAP, ZMYND11, S100A11, RNF11, HAUS7, SAMD9L, CD79A, GSPT1, PEPD, UNC93B1, LGALS3, SRP68, TKT, AP2A1, SUMO4, LBH, EXOSC4, PPHLN1, OAS2, SAAL1, TFPI, HSP90AB1, APH1B, SNRNP40, SFSWAP, ZDHHC8, ECI1, GP9, RGL1, GCLC, NAPA, SLC2A11, RNPS1, BTBD2, PTCRA, TBCEL, PHC2, DIP2B, TEX264, GZMH, ACAT1, BEX2, AP2M1, PDK3, CD6, DUS3L, IFI44L, XK, ACSL4, SUSD3, ZNF594, WDR45, CCT3, CD24, PLRG1, UTP4, AKAP7, BLVRA, ANKRD36, QSOX2, CARM1, FAM20C, RUNDC3A, SCAMP3, ELP3, PTP4A1, MPST, SOD2, FCRL6, IMPA1, RNASE2, LEPR, BMX, RALB, LY6G6F, TNFAIP6, CASP5, WASF2, GZMA, HCAR3, NAXE, PPP2R5B, INTS10, GALNT11, FNIP1, RNF24, DESI1, PDLIM1, VCL, SLC35G6, RNASEH2B, RPIA, APOL6, CALN1, GYPB, ATP6V0C, RPL3L, SHB, YOD1, SWAP70, DLG4, PMAIP1, SUMF2, AGBL5, YBX1, SPATA13, GUK1, CEP55, HIGD2A, ZNF785, NXF1, DENND3, LUC7L, SOCS1, ZNF333, SF3A3, FOLR3, RPL13A, IL10RB, CTRL, MAFF, SAMD14, XPO6, WDFY4, TRAF5, SHARPIN, MANSC1, TMEM101, SVIL, RMI1, UBB, SSBP3, HPS1, STAT5B, PHF11, POLE3, PLEKHF1, POP5, KCNJ2, NDEL1, FBXO32, PANX2, OAS3, TLR2, MERTK, MYLK, LSM4, NSMCE4A, CES3, SLC22A16, KIF27, TYMP, DEFA4, TMEM45B, TRANK1, LMNB1, UBE2H, ADSL, UPB1, SLC25A39, FTSJ1, TMED3, DMTN, TRIM21, F8A1, BLVRB, MMP8, BATF, ROPN1L, RNF14, HELZ2, MBTPS1, EPSTI1, AIP, WDR18, HBG1, ELF1, SH3BGRL2, TP53I13, RASGRP3, NUP98, ABCA1, MRPS33, UBAP1, SECISBP2, HERC6, PABPC1L, CXCR1, KIR3DL3, PCSK7, RNF213, SESTD1, IL18R1, CD28, LTA, WDR5, SRRD, LGALS3BP, BSG, TTC23, MRI1, MOS, SLC66A2, CFLAR, H3C7, ST6GAL1, BPGM, SIGLEC14, KRABD3, MCL1, CDKN1A, SORL1, LGALS9, STARD10, ZRANB1, ORM2, AMFR, NDUFB2, CBLN3, RPSA, NPTN, SBNO2, MRPL17, MX1, PGD, STAU1, TOMM20, FYB1, UBE3A, HSD17B12, DSC2, RPS4X, COPS6, SEMA6B, WBP2, C1GALT1, CYTH4, VWF, PCBP2, ESAM, COPS4, GSK3B, RDH14, BATF2, MPL, PCED1B, MYL9, PFDN1, LARS1, EIF2B4, NSUN5, ALPK1, DPH2, LTF, IRF7, RBCK1, ARHGAP9, FAM156A, SPOCK2, E2F5, SRPRB, FBXL5, ECSIT, RIT1, BCR, SNX2, RPS8, MICAL2, LAMP2, FKBP5, TIMM10, BCL3, DDX10, ORC5, THAP6, FMC1, TTC4, EIF3M, PFDN5, HBP1, UCP2, ACER3, ITSN1, VCPIP1, BAZ2B, AMN1, PSME4, DDX60L, PRPS1, MRPS22, PTGES2, STEAP4, AFG3L2, PRPF31, RPS4Y1, KLF6, FCER2, CLEC4E, PARP12, GPR18, MSI2, SGO1, VTI1B, ZER1, SAMD9, CRYGS, CYB561D1, GAPT, ICAM4, SLF1, YJU2B, POC1B, SNX16, ITPK1, CCNDBP1, ZNF581, ITGAM, OGT, NCOA1, CNTNAP2, APPL1, TLE3, ENOPH1, SP140, PARVB, SLC11A2, CHSY1, CR1, NUP43, RFX2, BLK, CDC45, ZNF473, HBG2, RPL17, IRAK2, CDK9, CDIPT, NRBF2, NUAK2, NDE1, H2BC15, ZNF653, NISCH, PRKAG2, STRN4, LEMD2, GPER1, STXBP2, CA2, PATJ, KIFC3, SSR2, CTSE, CLPP, RGPD2, LCMT1, TPST1, FAM8A1, DRAP1, CCL5, FLOT1, ALPL, ADIPOR1, SNURF, BCL6, SRSF6, UHRF1, ZNF213, DHX58, LANCL1, IFIT3, CD300A, ATP5F1E, CASP1, PIM1, CALD1, TMEM63B, MXD1, MYBPH, GARRE1, ZNF768, H1-10, NDUFB8, SPI1, FLT3LG, H2BC21, ZNF185, PICALM, DAB2, CD3E, LY6E, ADGRE1, PACSIN2, B4GALT5, TSPO2, APBB1IP, RFESD, KLC1, MRPS21, SOX6, TRIM56, TRIM68, MOB1A, ANKRD46, GBP1, LMNA, MRPL44, BCL11A, TEX10, VMP1, INPP5A, GATD1, NBPF10, ZNFX1, SNX22, SERPINA10, GP6, ANXA11, ICOS, SLC19A2, NLRC4, ACSBG1, SNCA, ZMAT2, MLEC, NQO2, SLAMF1, NBPF20, PABPC3, RNF138, UBXN2B, TREML1, TMBIM1, FOXO3, YPEL1, TRIP12, SLC35F2, TIGIT, ACYP1, MGAT4B, MT2A, DCTN4, EEF1G, LSM2, RGS10, HCAR2, GPR108, TPM4, KRT23, SYT15, USF1, IMP3, MPZL1, GCSAM, CYTIP, FDFT1, CEBPD, HDAC4, IFITM3

Column: NIHMS1549831-supplement-2.xlsx-Table_S5-Unnamed_2
Caption: see Glossary in Extended Data Fig. 1d; Figs. 1c–e and Extended Data Figs. 2a–f, **Supplementary Table 1**
Genes (87): TRIM56, IRF9, SRBD1, OAS2, BTN2A2, GBP2, OAS3, PARP14, TUT7, LGALS9, USP18, IFI44, TRIM22, TFE3, CARD6, TRIM25, RNPEP, CIMAP1B, PSMB9, EPHB1, NAGK, MOV10, SP110, GRAMD1B, IRF7, CMPK2, SERPING1, SRGAP2, ACTA2, IFI27, CRIPT, SCO2, RNASE2, CXCL10, EPSTI1, DTNBP1, LMO2, HSH2D, IFI44L, TYMP, CMTR1, OAS1, IL1RN, RSAD2, ANKFY1, DDX60L, UBE3B, FGR, FYB1, IFI6, PANK2, GLA, SLFN12, PARP12, TUFT1, MX1, IFI35, MPZL2, GBP1, IFIT3, TOR1B, DDAH2, DENND1A, CLEC4A, TAP2, PARP9, XAF1, ZNFX1, ACOT9, ATG10, LGALS3BP, DHX58, IFIT2, DISC1, DMXL2, ZNF333, STAT1, IFIH1, AIM2, IFITM3, BTN2A1, LIMS1, STAT2, DDX60, ARFIP1, IFIT1, MX2
